Paper: PMC9632359
Gene lists read by software from the paper's tables and supplementary files (Rummagene). Names were converted to human gene symbols, whatever the organism studied; row order is not kept.

Column: supp_mcs.a006218_Supplemental_Tables.xlsx-Table5-NewMutationsFinalRelapse-Gene
Caption: Supplemental Material
Genes (103): PRAMEF1 OGFR C2CD5 LIG1 PCNT CTNNA2 CACNA2D3 NRBP1 C3 ZNF254 MYOM3 CFAP65 SYNE1 MYF6 SORBS2 AHNAK2 AGAP5 ASB15 PDE4A MUC16 STARD13 PTEN MAP4K3 PXDN SERPINA12 ZFHX3 COL18A1 PRB2 MYH14 SLC8A2 JMJD6 ATXN1 GABRG3 PLA2G4C PKHD1L1 RP1L1 ACAD10 ABCC3 PTPN23 PRUNE2 TTN PRDM15 PCDH10 LTN1 CSRNP3 MST1 CNPY2 TOPORS USP44 WDR81 CCDC186 MYH11 ANKRD30B DOCK1 GATA2 CELSR1 TEX15 NAV3 GTF3C1 WIPF1 BLM PLXNB1 ADAMTSL1 VPS13B DSPP PCDHB7 EML6 NFIX AGBL3 QRICH2 POTEJ TARBP1 MYH6 SYNPO DLG5 HUWE1 PSG4 TUFT1 SULF1 ECM2 NOX3 ARID4B DCTN1 PCSK4 OIT3 OXA1L AGTPBP1 HIPK3 PCLO AGXT2 TRPC4AP KDM5C GOLGA6D FRMD3 CHD9 PCDHB6 ATF7IP B3GAT1 AP1M1 DNAH11 SMG1 EPG5 KRTAP26-1
